Paper: PMC6110741
Gene lists read by software from the paper's tables and supplementary files (Rummagene). Names were converted to human gene symbols, whatever the organism studied; row order is not kept.

Column: 41598_2018_31072_MOESM1_ESM.xlsx-Breast_muscle_male-Unnamed_5
Caption: 90 (male) in jejunum; 11 (female) and 11 (male) in ileum (see Supplementary Table **S1**)  Table S1
Genes (49): ACSBG2, AGT, AHSG, ALB, ALDOB, AMBP, APOA4, APOB, APOH, CLDN10, CSF3R, CTSC, CTSH, CTSS, DPYS, ENTREP1, F2, F9, FABP1, FBXL12, FETUB, FGA, FGB, G6PC1, GC, HABP2, HMGCS2, HPX, ITGB2, ITIH2, KNG1, LEAP2, LVRN, MARCO, NATD1, PENK, PLPPR4, PLTP, PPDPF, RBP4, RRAD, SERPINC1, SLC35D1, SLC37A2, SPP2, SYNDIG1L, TAT, TM4SF4, VTN

Column: 41598_2018_31072_MOESM1_ESM.xlsx-Breast_muscle_male-Unnamed_6
Caption: 90 (male) in jejunum; 11 (female) and 11 (male) in ileum (see Supplementary Table **S1**)  Table S1
Genes (61): ACSBG2, ADH7, AGT, AHSG, ALB, ALDOB, AMBP, APOA4, APOB, APOH, CLDN10, CSF3R, CTSC, CTSH, CTSS, DPYS, ENTREP1, F2, F9, FABP1, FETUB, FGA, FGB, G6PC1, GC, HABP2, HLA-G, HMGCS2, HPX, HRG, HSPA5, ITGB2, ITIH2, KNG1, LEAP2, LPA, LVRN, MARCO, NATD1, NIPBL, ORM1, PENK, PLPPR4, PLTP, PPDPF, RBP4, RNASE3, RNASE4, RNASE8, RRAD, SERPINA1, SERPINC1, SLC35D1, SLC37A2, SPP1, SPP2, SSC5D, SYNDIG1L, TAT, TM4SF4, VTN

Column: 41598_2018_31072_MOESM1_ESM.xlsx-Breast_muscle_female-Unnamed_5
Caption: 90 (male) in jejunum; 11 (female) and 11 (male) in ileum (see Supplementary Table **S1**)  Table S1
Genes (49): ABCF2, ACSBG2, ADAM19, ADSL, AGMAT, ASNS, CDKN1A, CHAC1, COL22A1, COL28A1, CRYAB, DAP3, DDX1, DES, ERAP1, FABP3, FBN3, FBXO32, FHOD3, FSTL4, GART, HDAC8, HIBADH, HSP90AB1, HSPB7, IMPA2, JCAD, LAMA1, MED9, MICAL2, MLF1, MYOC, NDE1, NPEPL1, PENK, PHGDH, PLEKHM2, RGN, RPL32, SIRT4, SLC38A4, SMPX, SOD1, SRPK3, STXBP5L, TMEM79, TMOD1, TNNC1, WDR24

Column: 41598_2018_31072_MOESM1_ESM.xlsx-Breast_muscle_female-Unnamed_6
Caption: 90 (male) in jejunum; 11 (female) and 11 (male) in ileum (see Supplementary Table **S1**)  Table S1
Genes (56): ABCF2, ACSBG2, ADAM19, ADSL, AGMAT, ASNS, C8orf33, CA3, CD164L2, CDKN1A, CHAC1, COL22A1, COL28A1, CRYAB, DAP3, DDX1, DES, ERAP1, FABP3, FBN3, FBXO32, FHOD3, FSTL4, GART, HDAC8, HIBADH, HSP90AB1, HSPA5, HSPB7, IMPA2, JCAD, LAMA1, MED9, MICAL2, MLF1, MYH2, MYOC, NAA11, NDE1, NES, PENK, PHGDH, PLEKHM2, RGN, RPL32, SIRT4, SLC38A4, SMPX, SOD1, SRPK3, STXBP5L, SUN3, TMEM79, TMOD1, TNNC1, WDR24

Column: 41598_2018_31072_MOESM1_ESM.xlsx-Duodenum_male-Unnamed_5
Caption: 90 (male) in jejunum; 11 (female) and 11 (male) in ileum (see Supplementary Table **S1**)  Table S1
Genes (31): AGPAT3, ALAS1, ASS1, CARD11, CCL19, CEBPB, CLCN5, CLEC2B, CMTM3, CYP51A1, DAO, DGAT2, DGLUCY, FAXDC2, FN3KRP, FRMD5, G0S2, GCAT, GPD2, KCNK17, LAPTM4B, LRIG1, PLS3, POGLUT1, RGN, RUBCNL, SYPL1, TMEM14A, TPPP3, XRCC6, XYLB

Column: 41598_2018_31072_MOESM1_ESM.xlsx-Duodenum_male-Unnamed_6
Caption: 90 (male) in jejunum; 11 (female) and 11 (male) in ileum (see Supplementary Table **S1**)  Table S1
Genes (45): ABCB1, AGPAT3, AKR1B15, ALAS1, ASS1, CADM3, CARD11, CCL19, CD69, CEBPB, CLCN5, CMTM3, CYP51A1, DAO, DGAT2, DGLUCY, FAXDC2, FCGBP, FDPS, FN3KRP, FRMD5, G0S2, GBP6, GCAT, GPD2, GSTA3, HSF1, KCNK17, LAPTM4B, LGALS1, LRIG1, PLS3, POGLUT1, RDH11, RGN, RUBCNL, SDR9C7, SLC2A7, SYPL1, TAC1, TMEM14A, TPPP3, UGT2B15, XRCC6, XYLB

Column: 41598_2018_31072_MOESM1_ESM.xlsx-Duodenum_female-Unnamed_5
Caption: 90 (male) in jejunum; 11 (female) and 11 (male) in ileum (see Supplementary Table **S1**)  Table S1
Genes (18): AMY2A, CA7, CALB1, CHST3, CPA2, CPO, DBX2, GPT2, HMGCS2, INSIG1, KCNK17, LBH, MSMO1, PPDPFL, RBPJL, SEMA5B, ST6GALNAC1, STEAP4

Column: 41598_2018_31072_MOESM1_ESM.xlsx-Duodenum_female-Unnamed_6
Caption: 90 (male) in jejunum; 11 (female) and 11 (male) in ileum (see Supplementary Table **S1**)  Table S1
Genes (24): AMY1B, CA7, CALB1, CELA3B, CHST3, CPA2, CPO, DBX2, GPT2, GSTT4, HLA-B, HMGCS2, INSIG1, KCNK17, LBH, MSMO1, PLA2G1B, PPDPFL, RBPJL, SEMA5B, SPINK4, ST6GALNAC1, STEAP4, VNN1

Column: 41598_2018_31072_MOESM1_ESM.xlsx-Jejunum_male-Unnamed_5
Caption: 90 (male) in jejunum; 11 (female) and 11 (male) in ileum (see Supplementary Table **S1**)  Table S1
Genes (42): ABHD6, ADA, AHCY, APRT, AQP5, ARHGEF37, AS3MT, ATP5MC1, CLEC2B, CPO, CXCR4, DECR2, DRD5, FAAH, FGF19, G6PC1, GSDME, HMGCS2, HTATIP2, IRX6, KCNJ15, LRFN5, LYZ, MSRB1, NEIL1, NPAS2, NR0B2, PAFAH2, PARP3, PFKFB3, PLIN1, PTER, REG4, SCARB1, SDSL, SLC10A2, STK38L, SUPT4H1, TKFC, TMEM141, TNN, UQCRQ

Column: 41598_2018_31072_MOESM1_ESM.xlsx-Jejunum_male-Unnamed_6
Caption: 90 (male) in jejunum; 11 (female) and 11 (male) in ileum (see Supplementary Table **S1**)  Table S1
Genes (63): ABHD6, ADA, AHCY, APRT, AQP5, ARHGEF37, ARSH, AS3MT, ATP5MC1, CD69, CLCA1, CPO, CXCR4, CYP4A11, DECR2, DRD5, DSC2, ERG28, FAAH, FGF19, G6PC1, GBP6, GSDME, GSTA1, GSTA3, HBA2, HMGCS2, HSPA5, HTATIP2, IRX6, KCNJ15, LBP, LRFN5, LY6E, LYG1, LYZ, MSRB1, NEIL1, NOXO1, NPAS2, NR0B2, PAFAH2, PALS2, PARP3, PFKFB3, PLAC8, PLIN1, PTER, REG4, SAA2-SAA4, SCARB1, SDR9C7, SDSL, SLC10A2, SLC25A15, STK38L, SUPT4H1, TKFC, TMEM141, TNN, TSC22D3, UQCRQ, USP2

Column: 41598_2018_31072_MOESM1_ESM.xlsx-Jejunum_female-Unnamed_5
Caption: 90 (male) in jejunum; 11 (female) and 11 (male) in ileum (see Supplementary Table **S1**)  Table S1
Genes (35): BHLHE40, CA7, CCL20, DHDH, DHX34, EREG, FABP1, G0S2, G6PC1, GCGR, HERPUD1, NOCT, OASL, PAH, PARP9, PFKFB3, PMVK, PPDPFL, PREB, RASD1, SELENOH, SEMA3B, SLC10A2, SLC23A1, SLC34A2, SNRPD2, SPATA4, SRGN, SSTR2, STAT1, TMEM86A, TMPRSS12, TMPRSS15, TRIB1, UPB1

Column: 41598_2018_31072_MOESM1_ESM.xlsx-Jejunum_female-Unnamed_6
Caption: 90 (male) in jejunum; 11 (female) and 11 (male) in ileum (see Supplementary Table **S1**)  Table S1
Genes (61): AOC1, ARSH, BHLHE40, CA7, CCL20, CFAP97D1, CMPK2, DDX60, DDX60L, DHDH, DHX34, DHX58, EREG, FABP1, G0S2, G6PC1, GCGR, GRN, HERC5, HERPUD1, HLA-B, HSF1, IFI27L1, IFIT1, LY6E, MMP1, NOCT, OASL, OS9, PAH, PARP9, PFKFB3, PML, PMVK, PPDPFL, PREB, PSMB6, RASD1, SELENOH, SEMA3B, SIK1, SLC10A2, SLC23A1, SLC25A10, SLC34A2, SLC39A5, SNRPD2, SPATA4, SRGN, SSTR2, STAT1, THRSP, TMEM86A, TMPRSS12, TMPRSS15, TNFRSF10C, TPP1, TRIB1, UPB1, USP18, VNN1

Column: 41598_2018_31072_MOESM1_ESM.xlsx-Ileum_male-Unnamed_6
Caption: 90 (male) in jejunum; 11 (female) and 11 (male) in ileum (see Supplementary Table **S1**)  Table S1
Genes (7): BBOX1, CD69, FGF19, HLA-C, HLA-G, PLA2G4E, VNN1

Column: 41598_2018_31072_MOESM1_ESM.xlsx-Ileum_female-Unnamed_6
Caption: 90 (male) in jejunum; 11 (female) and 11 (male) in ileum (see Supplementary Table **S1**)  Table S1
Genes (5): ARSH, CIMAP1A, GCG, HFE, TMPRSS12
